Paper: PMC12404741
Source: Rummagene, which extracts columns of genes from supplementary tables. Genes are given as human symbols even where the study used another organism, and not in the table's order.

Column: jci-135-173193-s055.pdf-2-Gene
Genes (5): ACTB, CXCL8, GPR31, IL6, TNF

Column: jci-135-173193-s057.xlsx-Fig_S1_H-Unnamed_1; jci-135-173193-s057.xlsx-Fig_S1_H-Unnamed_13
Genes (13): FFAR2, FFAR4, GPBAR1, GPR132, GPR31, GPR35, GPR4, GPR45, GPR55, GPR65, GPR68, GPR84, LPAR5
